Gene lists read by software from the paper's tables and supplementary files (Rummagene). Names were converted to human gene symbols, whatever the organism studied; row order is not kept.

Genes (12): BATF3 CEBPA ELF4 ESRRA KLF1 KLF11 KLF12 KLF3 MAFB SPI1 SPIC ZNF782
Column: giaf076_giga-d-24-00558_original_submission.pdf-6-0_25_RARA; giaf076_giga-d-24-00558_revision_1.pdf-6-0_25_RARA

Paper: PMC12236070
